Gene lists read by software from the paper's tables and supplementary files (Rummagene). Names were converted to human gene symbols, whatever the organism studied; row order is not kept.

Genes (6): PNPLA3 GCKR IRS1 KLB TM6SF2 LEPR
Column: Table1.xlsx-Sheet1-gene

Paper: PMC12615210
